Gene lists read by software from the paper's tables and supplementary files (Rummagene). Names were converted to human gene symbols, whatever the organism studied; row order is not kept.

Genes (8): HEATR3, RPN1, GLB1, MYO1B, IGFBP2, C1QB, MEOX2, SLC5A6
Column: 12575_2025_308_MOESM2_ESM.xlsx-Machine_learning_score-The_cox_regression_coefficient_and_importance_of_eight_genes

Paper: PMC12667129
